Paper: PMC9940311
Source: Rummagene, which extracts columns of genes from supplementary tables. Genes are given as human symbols even where the study used another organism, and not in the table's order.

Column: fimmu-14-1084636.nxml--Name
Caption: (TREM2)), expanding on their structure and location ( Figure 1 ), biological function ( **Table 1**)  A list of classical and novel markers of the macrophagesF4/80MHCII (HLA)Arg-1CCR2CD163CD169CD206CD68CD9CX3CR1Gal-3iNOSLyve1TREM2
Genes (8): CCR2, CD163, CD68, CD9, CX3CR1, MRC1, SIGLEC1, TREM2
